Source: Rummagene, which extracts columns of genes from supplementary tables. Genes are given as human symbols even where the study used another organism, and not in the table's order.

Genes (54): MAPK3 MLANA FAP GZMB RAF1 H2AX AKT1 PRF1 NF1 CDK4 MAP2K2 AXL KIT S100B CTLA4 PIK3CA SOX10 VSIR MITF FOXP3 MET PMEL LAG3 BCL2 PRKCD CDH1 CD274 VEGFA CCND3 PTPRC MAP2K1 GNA11 SOX9 MYC EGFR BRCA2 ERBB3 RB1 NGFR MTOR PRKCA TP53 CTNNB1 PTEN CDK6 FGFR1 TYRP1 SRC CCND2 CCND1 CDKN2A PCNA BRCA1 GNAQ
Column: 12014_2024_9478_MOESM2_ESM.xlsx-Table_S11-Unnamed_2

Genes (43): RAF1 MET PRKCA KIT PARP1 BCL2 MAP2K2 GNA11 PIK3CA CTNNB1 MLANA EGFR CCND3 RB1 SOX10 SLC2A1 TP53 MKI67 GNAQ CDK6 HDAC1 S100B MAPK1 CCND1 MAP2K1 CDK4 CDH1 SRC MTOR AXL PMEL PCNA ERBB3 NF1 AKT1 MAPK3 MITF FAP VIM PTEN NGFR PRKCD TYRP1
Column: 12014_2024_9478_MOESM2_ESM.xlsx-Table_S12-Unnamed_1

Paper: PMC10988896
